Gene lists read by software from the paper's tables and supplementary files (Rummagene). Names were converted to human gene symbols, whatever the organism studied; row order is not kept.

Genes (6): ASAH1 GC P4HB PC SRC SRI
Column: 13007_2019_Article_432.nxml--Acronym
Caption: at Rice Breeding Research Station in Jiaxing Academy of Agricultural Sciences, Zhejiang Province, China (N30°50′5″E**1**)  Summary of trait categoriesACGCPCASVR1177R1227NDSIDSISRI

Paper: PMC6532189
